Paper: PMC4512711
Source: Rummagene, which extracts columns of genes from supplementary tables. Genes are given as human symbols even where the study used another organism, and not in the table's order.

Column: pone.0133173.s001.xlsx-S1_Dataset_A-Feature_ID
Caption: an FDR-corrected p-value lower than 0.01 (the complete lists of genes are reported in **S1 Dataset**)  All genes displaying a statistically significant p-value (Baggerly’s test with FDR corrected p-value cutoff <0.01) are listed as over-expressed (A) or under-expressed (B) with gene ID, fold change, FDR corrected p value, GO biological process, gene name and detected expression values (three experimental conditions in paired comparisons).Genes displaying also a fold change higher than 2 (see M&M) are considered as ‘DEG’ and are highlighted in grey.(XLSX)  Click here for additional data file
Genes (443): A2ML1, ABCC1, ABCC3, ACADVL, ACOT2, ACTG1, ACTN1, ACTR3, ADAM17, ADAM8, ADCY3, AFF4, AGFG1, ALDOA, ANGPTL5, ANGPTL7, ANKLE2, ANKRD1, ANO6, ANXA1, ANXA8L1, AP2B1, APLP2, APOBEC3A, APOBEC3B, ARHGAP23, ARHGEF2, ARHGEF40, ARL16, ARL5B, ARL8B, ARMCX3, ARTN, ATF4, ATP8B2, B3GNT2, B3GNT7, B3GNT9, BAMBI, BCAS2, BCL3, BDH2, BET1L, BEX4, BTG1, C11orf68, CAB39, CACHD1, CAP1, CAPN2, CASP14, CBR3, CD40, CD44, CD47, CD55, CDCP1, CDH3, CDIPT, CDKN1A, CDKN2AIP, CEACAM1, CENPU, CERS3, CFH, CFLAR, CH25H, CHIC2, CHMP2B, CHST1, CIMAP1B, CIRBP, CIRSR, CITED2, CNBP, CORO1C, CPEB4, CRIM1, CRY1, CSNK1A1, CSNK2A2, CTSF, CX3CL1, CXCL16, CYP1A1, DARS1, DCBLD2, DCTN1, DDX39B, DDX42, DDX5, DEFB103A, DEFB103B, DHRS9, DKK3, DLST, DNAJA2, DNM1L, DPP9, DRAP1, DSE, DTX3, DUSP5, DUSP6, DXO, ECE1, EDEM1, EEF1AKMT3, EFNB1, EGR1, EIF2A, EIF3A, EIF4G2, EIF5A, EIF5B, ELL, ELL2, EMP1, EMP2, EMX2, ERO1A, ESF1, FAM219A, FAM25A, FAM89A, FARSB, FBLN2, FEM1C, FLNA, FLNB, FSCN1, FUBP1, FURIN, FUT2, GABARAPL1, GABRP, GALNT5, GBP2, GCOM1, GGT7, GJB2, GMPS, GNA15, GNB5, GOSR2, GPR84, GPSM1, GPX2, GSTM1, GTPBP1, H1-10, HAS3, HBEGF, HEBP2, HECA, HIGD1A, HILPDA, HIVEP2, HLA-DQB1, HMGA1, HNRNPA1, HNRNPC, HNRNPR, HR, IDS, IER2, IFITM1, IFNGR2, IFNLR1, IFT57, IGF2BP2, IL13RA2, IL1RN, IL22RA1, IL36G, IL4R, IRAK2, IRF2BPL, IRS1, IRX1, IRX3, ISG20, ITPKC, JAM3, JUP, KDM5C, KDSR, KISS1, KMT2E, KPNB1, KRT17, KRT23, LAMB2, LAMC2, LIMA1, LIMS1, LMAN1, LMO7, LMX1B, LOX, LRP1, LRRC8A, LYN, MALL, MAP2, MAP2K3, MAP2K4, MAP3K8, MAP7D1, MAPK3, MAPK6, MARCHF7, MAZ, MBOAT2, MED1, METTL22, MMP14, MNT, MORF4L2, MPRIP, MRC2, MSI2, MSTO1, MT-CO1, MYO1B, MYOC, NAA50, NAGA, NBPF10, NDEL1, NDUFS5, NECTIN2, NEDD4, NFATC1, NFATC4, NFIL3, NFIX, NFKB2, NFKBIE, NIBAN1, NIPAL4, NKD2, NLGN4X, NLRP10, NOTCH2, NPAS2, NPC1, NRIP1, NRN1, NSA2, NSRP1, NUP98, OSMR, OXSR1, PAGR1, PALLD, PATL1, PCBP2, PCYT1A, PDLIM4, PDLIM5, PDP1, PEA15, PFDN2, PGLYRP3, PID1, PIEZO1, PIGA, PIGR, PIM3, PIP5K1A, PITPNC1, PJA2, PLA2G4A, PLAGL1, PLBD1, PLCD3, PLEC, PLXND1, PMAIP1, PMEPA1, PNN, PNP, PNRC2, PPARD, PPIG, PPP2CA, PPP2CB, PPP4C, PPP6R1, PRDM1, PRELID3B, PRKAR1A, PRMT1, PRNP, PRRX2, PSG4, PSMD3, PTGFRN, RAB11FIP1, RAB2A, RAB5A, RABGGTB, RAD21, RAD23B, RAET1L, RAP1B, RAP2B, RB1CC1, RCOR1, REEP3, RELA, RELB, RELL1, RELT, REXO1, RGPD8, RGS20, RHCG, RHOF, RNF11, ROBO1, RRBP1, RTKN, SAMD8, SAMD9, SASH1, SAV1, SCEL, SEPTIN10, SERPINB1, SERPINF1, SEZ6L2, SF1, SFTA2, SH3KBP1, SHC1, SIRAL2, SLC12A7, SLC22A17, SLC25A28, SLC38A1, SLC3A2, SLC41A1, SLC44A4, SLC6A14, SLC71A2, SLC7A1, SLCO4A1, SLFN5, SLU7, SMN2, SMURF1, SOCS3, SOWAHC, SOX9, SP100, SPARCL1, SPINK7, SPOCK1, SPON1, SPRED1, SPRR1A, SPRR2F, SPRR3, SQSTM1, SRC, SRP72, SRPK1, SRSF1, SRSF4, SRSF5, ST3GAL1, STAT3, STK38L, STMN3, STRA6, SULF2, SUN2, SYF2, TAB2, TAF1D, TAOK2, TAP1, TCEAL3, TEAD1, TFE3, TGFB1, TGIF1, TIMM23B, TJP1, TLCD3A, TMA16, TMCC3, TMEM184B, TMEM219, TMEM50A, TMF1, TMPRSS13, TNNT1, TOP1, TP53BP2, TPM3, TPPP3, TRIB1, TRIM4, TRIM8, TRIP12, TRMT1, TTC9, TUBB2A, TXN, UBA1, UBA2, UBE2B, UBE2D1, UBE2D2, UBE2D3, UBE2H, UBQLN1, UPP1, USP36, USP53, USP6NL, USP7, VASP, VPS4A, WASL, WDR1, WDR26, WSB1, YES1, YME1L1, YOD1, YPEL5, YWHAQ, YWHAZ, ZFAND3, ZFP36L2, ZHX2, ZNF212, ZNF880, ZSWIM4

Column: pone.0133173.s001.xlsx-S1_Dataset_A-Feature_ID_1
Genes (634): ABCC1, ABCE1, ABLIM1, ABTB3, ACADVL, ACTG1, ACTN1, ACTR3, ADAM8, ADCY3, ADGRA2, ADGRF1, AGPAT5, AK2, AKIRIN1, AKIRIN2, ALDH18A1, ALDH3A2, ALDOA, ANGPTL4, ANGPTL5, ANGPTL7, ANKDD1A, ANKRD1, ANKRD22, ANO6, ANP32B, ANTXR1, ANXA1, ANXA8L1, AP1S2, AP2B1, APCDD1, APOL2, ARCN1, ARGLU1, ARL1, ARL16, ARL3, ARL5B, ARMCX3, ARMCX6, ARPP19, ARRDC3, ATE1, ATF4, ATG9B, ATP11B, ATP1B1, ATP5PD, ATR, ATRAID, AXIN2, B4GALNT4, BAMBI, BCAS2, BCL2A1, BCL6, BCLAF1, BDH2, BGN, BIN1, BMAL2, BMERB1, BRK1, BTAF1, BTG1, BZW1, C11orf58, C12orf56, C1RL, C6orf89, CAB39, CALML5, CAP1, CAPN2, CASP14, CAST, CBR1, CBR3, CCNB1IP1, CCND1, CCNL1, CD44, CD47, CD59, CDH3, CDIPT, CDK7, CDKN2AIP, CEBPZ, CENPU, CEP83, CEP95, CH25H, CHD1L, CHIC2, CHMP2B, CIRBP, CITED4, CLDND1, CLIC1, CNBP, CNFN, COPB2, COPS2, CSDE1, CSNK1E, CSRP1, CSRP2, CTTNBP2NL, CX3CL1, CYCS, CYP26B1, CYP4V2, DARS1, DCBLD2, DDIT3, DDX18, DDX21, DDX5, DDX50, DEFB103A, DEFB4A, DEFB4B, DEK, DEMA1, DENND2B, DENND2C, DHRS3, DHX32, DIABLO, DIMT1, DIO2, DLST, DMTF1, DNAJA2, DNAJB4, DNAJC10, DNM1, DNTTIP2, DOCK1, DPM1, DRAP1, DSE, DSG3, DTWD1, DYNC1I2, EEF1A1, EEF1E1, EHD3, EHD4, EHF, EIF2A, EIF2B2, EIF2S2, EIF2S3, EIF3E, EIF3I, EIF4A1, EIF4A2, EIF4B, EIF5, EIF5B, ELL2, ELOC, EMD, EMP2, EMX2, ENGASE, ENO2, EPHX1, EPM2AIP1, EPS15, ERH, ERO1A, ERRFI1, ESF1, ETF1, ETS1, FABP4, FAM156B, FAM241A, FAM89A, FARSB, FASTKD2, FBLIM1, FBXO27, FCGRT, FEM1C, FERMT1, FKBP5, FLNB, FMNL2, FMO2, FNBP4, FRMD4B, FSCN1, FUBP1, FUS, FYTTD1, G3BP1, G3BP2, GABBR1, GALNT5, GDPD3, GJA1, GJB2, GJB4, GLTP, GOLGA4, GOLIM4, GOSR2, GPI, GPRC5A, GPSM1, GPX2, GRB7, GSTM1, GSTM2, GSTM4, GTF3C6, H2AZ1, H2BC12, HGH1, HIGD1A, HIRIP3, HMGA1, HMGN1, HMGN2, HMOX1, HNRNPA0, HNRNPA1, HNRNPAB, HNRNPC, HNRNPDL, HNRNPR, HR, HSPA9, HSPB8, IARS1, IFITM1, IFNGR1, IFNGR2, IFNLR1, IFT57, IGF2BP2, IL13RA1, IL13RA2, IL22RA1, IL36G, IL4R, ILF2, INO80E, IPO7, IQGAP1, IRF2BP2, IRS1, ISG20, ITGA2, ITGA5, ITGB6, ITPRID2, JUNB, KCNK15, KCNS3, KCTD13, KDELR2, KHDRBS1, KIF22, KISS1, KLF6, KLF7, KLK12, KMT2E, KRR1, KRT19, KRT23, KTN1, KYAT3, L3HYPDH, LAMB3, LARP7, LARS1, LGALS7, LIMA1, LIMS1, LMO7, LOX, LRP4, LRRC59, LTV1, LYN, MAF, MAGOHB, MAP2, MAP4K5, MAP7D1, MAPK3, MAPK6, MAPRE1, MARCHF7, MAZ, ME1, MED1, MED13L, MEF2A, MFAP4, MGLL, MGST1, MLF1, MMP10, MMP2, MORC3, MORF4L2, MPHOSPH10, MRFAP1, MRPL21, MRPL24, MRPL3, MRPL9, MSMP, MSN, MSTO1, MT-CO1, MT1G, MT1X, MTMR11, MTRR, MUC15, MUC22, MVP, MYO1B, MYOC, MYOF, NAB1, NAGA, NAIP, NAP1L1, NAT10, NBPF10, NCBP2, NDUFAF2, NDUFS1, NDUFS4, NDUFS5, NET1, NFIX, NIPAL4, NOL8, NOLC1, NOP58, NPAS2, NPM1, NQO2, NRBF2, NRIP1, NRIP3, NRN1, NSA2, NT5C3A, NTAQ1, NTSR1, NUCKS1, NUDT2, NXPH4, OAT, ODF2, OFD1, OGA, OGFOD1, OGT, OLFML2B, P4HA2, PABPC1, PAGR1, PAICS, PALLD, PCBP2, PCNP, PDLIM4, PEA15, PFDN2, PFN1, PGAM1, PGLYRP3, PHF5A, PIM1, PITX2, PJA1, PKIB, PLA2G4A, PLA2G4E, PLAGL1, PLAU, PLBD1, PLEC, PLEK2, PLSCR3, PMEPA1, PNISR, PNN, PNO1, PNP, PNPT1, PNRC2, PON2, PPA1, PPARD, PPIB, PPIF, PPIG, PPIL1, PPP1R3B, PPP2CA, PPP4C, PRELID3B, PRKAR1A, PRNP, PRPF40A, PRRX2, PRSS22, PSMC6, PSMD11, PSMD12, PSMD5, PTEN, PTGFRN, PTMA, PTN, PXK, RAB11FIP1, RAB1A, RAB2A, RAB5IF, RABGGTB, RAET1L, RALGDS, RAN, RAP2B, RB1CC1, RBM25, RCOR1, RDH11, REEP3, RESF1, RFX7, RGPD8, RGS10, RHCG, RHOB, RNF24, RNPS1, ROBO1, RPF2, RPL10, RPL13, RPL15, RPL17, RPL23A, RPL31, RPL36, RPL37, RPL38, RPL41, RPL8, RPL9, RPS16, RPS26, RPS4X, RPS6KA3, RRAGA, RRN3, RSL24D1, S100A16, S100A2, SAV1, SCARF2, SCRN1, SDHB, SEC14L1, SEC31A, SEC61B, SEC62, SEH1L, SEPTIN10, SERF1B, SERP1, SERPINB1, SERPINF1, SEZ6L2, SH3BGRL, SH3BP5, SH3KBP1, SHC1, SIAH1, SIGMAR1, SIRAL2, SKIC8, SLC16A1, SLC18B1, SLC1A3, SLC29A1, SLC2A3, SLC38A1, SLC39A6, SLC41A1, SLC4A7, SLC6A14, SLC7A2, SLFN5, SLU7, SLURP1, SMAD3, SMN2, SNAPC1, SNRPB, SNRPG, SNX19, SNX9, SOCS3, SORD, SOWAHC, SOX4, SOX9, SP100, SP110, SPARC, SPARCL1, SPINK7, SPON1, SPRED1, SPRR1A, SPRR2A, SPRR2B, SPRR2D, SPRR2E, SQLE, SRI, SRM, SRP72, SRPK1, SRSF10, SRSF4, SSB, STAT2, STAT3, STC2, STK38L, STMN3, SULF1, SULF2, SUSD6, SVIL, TANK, TAOK2, TARS1, TASOR2, TAX1BP1, TBC1D4, TCEAL3, TCERG1, TERF2IP, TGM2, TGM5, TGS1, THRAP3, TIMM23B, TJP1, TLCD3A, TM2D1, TMA16, TMEM154, TMEM165, TMEM219, TMEM50A, TMPRSS11E, TMX2, TNFRSF21, TNFSF10, TOMM22, TOMM70, TPM3, TPR, TRIB1, TRIM4, TRIM44, TRMT6, TRPV3, TTC3, TTC9, TUBA1C, TUBB, TUBB2A, TUBGCP5, TUT7, TXN, TYRP1, UBA1, UBA2, UBA52, UBALD2, UBE2D3, UBLCP1, UBXN4, UFL1, UPP1, USP14, USP6, VASP, VAV2, VCP, VEGFA, VMO1, VMP1, VSIG10L, WSB1, WWOX, WWTR1, XRN2, YES1, YWHAE, YWHAQ, YWHAZ, ZFAND1, ZFP36, ZFP36L1, ZNF749, ZNF770, ZNF841, ZNF880, ZNFX1, ZNG1A, ZRANB2

Column: pone.0133173.s001.xlsx-S1_Dataset_A-Feature_ID_2
Genes (49): AGFG1, ANXA1, APOBEC3A, ARHGAP23, CAB39, CAPN2, CARD10, CD44, CD55, CD74, CEACAM1, CITED2, DHRS9, DNAJC5, DRAP1, EPHA2, ERO1A, FAM25A, GABRP, GPSM1, HILPDA, HMGA1, IGFBP3, IL1RN, ISG20, KISS1, LYN, MAP2K3, MMP14, MPRIP, MT-CO1, MYO1E, NEDD4L, NFKB2, OXSR1, PIM3, PMAIP1, PPP6R1, PRDM1, PSG4, PSTPIP2, RELA, RELL1, SLC3A2, SLC9A1, SRC, TNNT1, UBE2H, WDR1

Column: pone.0133173.s001.xlsx-S1_Dataset_B-Feature_ID
Genes (470): ABHD8, ACBD5, ACP5, ACSL5, ACTA2, ADCK2, ADH1B, ADI1, ADIRF, ADISSP, AGAP4, AGFG2, AGT, AIMP2, AKR1A1, ALAD, ALDH3B2, ALG12, ALOX5, AMDHD2, AMIGO1, ANAPC11, ANXA8, ANXA8L1, AP1M2, APRT, AREG, ARHGDIB, ARHGEF37, ARMC7, ASAH1, ASB13, ASPG, ASS1, ATIC, ATP23, ATP5F1D, ATP5F1E, ATP5IF1, ATP5ME, ATP5MF, ATP6V0B, ATP6V0D1, ATPSCKMT, BBOX1, BIK, BLVRB, BOK, BRI3, BRI3BP, BSCL2, BSG, BTBD6, C5orf34, CACFD1, CCDC124, CCDC51, CD27, CD74, CD79A, CD82, CDK2AP2, CERS4, CES1, CHCHD1, CHCHD2, CHST2, CISD3, CKS2, CLCA2, CLTA, COL1A2, COMMD9, COPS7A, COX18, COX5A, COX5B, COX6A1, COX6C, COX7A1, COX7C, COX8A, CPE, CPNE2, CPZ, CREG1, CRYL1, CST3, CTSD, CTSH, CTSK, CXCL17, CXCR4, CYB561, CYBA, CYTL1, DBI, DDX49, DEPP1, DERL3, DGCR6L, DHCR24, DHRS13, DHRS4, DIS3L, DNAJB1, DNAJC15, DNASE2, DTX4, DYNLL1, ECHS1, EEF1B2, EGFL6, EGFL7, EGLN2, EIF3K, ELOVL1, ELP5, ELP6, EMB, ENC1, ENDOG, ENO1, EPHX2, EPN3, EXOSC4, FAM50B, FARSA, FASN, FAU, FBLN1, FBXO6, FDX2, FIS1, FLOT2, FRZB, GAA, GABARAP, GAS1, GBA1, GBP3, GCSH, GET3, GFUS, GGT5, GGT6, GLE1, GLI4, GLMP, GNS, GON7, GPAA1, GPR143, GPS1, GPX1, GRHPR, GSTP1, GSTT2, GSTT2B, GYG1, GZMH, HACD3, HDDC3, HDHD3, HEATR3, HEATR6, HES2, HES5, HEXIM2, HGH1, HIGD2A, HINT2, HMOX2, HOPX, HSBP1L1, HSD17B10, HSPA1A, HSPA1B, HSPA4L, ICAM3, ICMT, IDH1, IFI30, IGLL5, IL20RA, INKA1, ISLR, JCHAIN, JDP2, JOSD2, KIAA0513, KIF20A, KIFBP, KRT4, LACTB2, LAMTOR2, LCN2, LDHA, LFNG, LGALS7B, LGALS9C, LIAT1, LIPA, LMF1, LPAR3, LRRC20, LRRC45, LRRC56, LSM10, LY6D, LYPD2, LYPD6B, LYSMD2, MAB21L4, MAL, MANEAL, MANSC1, MARVELD3, MBOAT1, MCM4, MCOLN1, MCRIP2, MDH2, MED18, METTL27, MFAP3L, MFGE8, MIS18A, MLST8, MMAB, MMP15, MON1A, MROH6, MRPL34, MRPL35, MRPL43, MRPS18B, MRPS26, MRPS33, MRPS34, MSRB1, MT-CO2, MT-CO3, MTCH2, MTHFS, MTIF2, MUC1, MVK, MXD4, MYL6, NAGPA, NCOR2, NDRG3, NDUFA13, NDUFA2, NDUFB1, NDUFB7, NDUFB9, NDUFV3, NENF, NHERF1, NIPSNAP1, NKAIN4, NME2, NMU, NOSIP, NPC2, NR2F6, NRARP, NREP, NT5DC2, NTHL1, NUDT16L1, NUDT8, NUP210, OAZ1, OLFML2A, OTOP2, P2RY2, P2RY6, PADI1, PADI3, PAFAH1B3, PARP10, PAXX, PCBD1, PCTP, PCYT2, PDCL3, PGGHG, PGLS, PHGDH, PHLDA3, PIGP, PIK3R2, PILRB, PIM2, PIN1, PLA2G2A, PLAAT2, PLAAT4, PLLP, PLPBP, PNPO, POLR3K, POP5, PPDPF, PPIA, PPIC, PPP1R1B, PRADC1, PREB, PRR15L, PRXL2B, PSAP, PSAT1, PSCA, PSENEN, PSMB10, PSMB3, PSMB5, PSPH, PTGES, PXMP4, PYCARD, RAB1B, RAD51C, RANGRF, RASGRF1, RBBP8NL, RBM38, REEP6, RGS14, RGS19, RHOV, RILP, RNASEH2A, RNF14, RNF166, RNF167, RNF181, RNF187, RNPEPL1, ROMO1, RPA2, RPL27A, RPN2, RPS15, RPS18, RPS19BP1, S100A13, S100A6, SACK1C, SACK1E, SCAMP5, SCRN3, SEL1L3, SELENOH, SELENOW, SERINC2, SERPINF2, SERTAD4, SF3B5, SFRP2, SHISA5, SHMT1, SIVA1, SLC12A8, SLC25A1, SLC25A10, SLC25A20, SLC25A3, SLC34A2, SLC35B2, SLC35C1, SLC38A7, SLC44A2, SLC46A1, SLC47A2, SLC52A3, SLC66A1, SLC9A3, SMAGP, SMIM8, SMOC2, SMUG1, SNCG, SNN, SNRNP25, SNRPC, SNX17, SPCS1, SPR, SSNA1, ST6GAL1, STOML2, SUMF1, SURF1, SURF6, SYNE4, SYPL1, TAGLN, TBC1D22A, TBC1D9, TECR, THEM6, THOC6, TIMCC, TIMELESS, TIMM13, TIMM8B, TK1, TMBIM6, TMC4, TMEM125, TMEM147, TMEM14A, TMEM179B, TMEM192, TMEM238, TMEM273, TMEM38A, TNFSF13, TNFSF9, TOB2, TP73, TPRN, TPSB2, TPSD1, TRAF4, TRAPPC2L, TRAPPC5, TRIM14, TRIM28, TSEN34, TSPAN12, TSPAN15, TSPAN17, TSPAN33, TSPO, TSR3, TTLL12, TUBB2B, TXN2, UBE2L6, UNC93A, UPK3BL1, UQCR10, UQCR11, UQCRH, UQCRQ, USH1G, UXS1, VAT1, VGLL1, VPS9D1, VWA1, WASHC3, WDCP, WDR81, WDR83OS, XRCC6, YIPF1, ZDHHC12, ZMAT5, ZNF32, ZNF664, ZNF77, ZNF786, ZSCAN31

Column: pone.0133173.s001.xlsx-S1_Dataset_B-Feature_ID_1
Genes (395): A4GALT, ABHD16B, ACP5, ACSL5, ADAMTSL5, ADCK2, ADH7, ADIRF, ADM, AGAP4, AGT, AKR1A1, ALOX5, ANXA11, ANXA8, ANXA8L1, AP1M2, APOBEC3D, APOL1, AREG, ARHGDIB, ARMC7, ASAH1, ASB13, ASPG, ASS1, ATP5IF1, ATP6V0C, B3GNT3, BCL2L1, BID, BIK, BRI3, BST2, C19orf25, CACFD1, CALML3, CAPS, CARD11, CASP3, CCDC51, CCND2, CCNYL1, CD27, CD53, CD74, CD79A, CD82, CDK11A, CERS4, CERS6, CES1, CFD, CHST11, CHST2, CKB, CLCA4, CLEC7A, CLN8, COPE, CORO2A, COX6C, CPA4, CPNE2, CPVL, CPZ, CRACDL, CREG1, CRYAB, CRYL1, CSK, CST3, CTSD, CTSH, CTSS, CXADR, CXCL17, CXXC5, CYBA, CYTL1, DAPK1, DBP, DCDC1, DDAH2, DDIT4, DERL3, DGCR2, DGCR6L, DHCR24, DIS3L, DLL1, DOK4, DOK7, DYNC2I2, ECM1, EGFL6, EGLN2, ELF3, ELOB, EMC10, ENC1, ENDOG, ENO1, EPB41L1, EPHA2, EPHX2, EPN3, EPS8L2, ERAP2, ERBB2, ETFB, FBXO6, FBXW5, FGFR3, FHOD3, FLOT2, FN3KRP, FRZB, FUCA1, FUT3, GALNT12, GBP3, GDPD2, GGA2, GGT5, GGT6, GIPC1, GLE1, GPC1, GPR137, GPR143, GPX1, GRK2, GRN, GSN, GSTP1, GSTT2, GSTT2B, GUK1, GZMH, HAPLN3, HDHD3, HES2, HES5, HEXIM1, HGH1, HLA-A, HLA-B, HLA-C, HLA-DMA, HLA-DPA1, HLA-DQA2, HLA-DRA, HLA-DRB1, HLA-E, HLA-F, HOPX, HS3ST6, HS6ST1, HSBP1L1, HSD17B8, HSPA1A, HSPB1, ID1, IDH1, IFI30, IFITM10, IGFBP3, IGFBP7, IGLL5, IL18, IL20RA, IL33, INSL3, IRF5, ITGB7, JCHAIN, KIAA0513, KIF21A, KLHDC8B, KRT12, KRT3, KRT4, LAMTOR4, LCAT, LCN2, LDHA, LFNG, LGALS3, LGALS7B, LGALS9B, LGALS9C, LIAT1, LLGL2, LMBRD1, LMF1, LMF2, LRG1, LRRC45, LRRC56, LYPD2, LYPD6B, MAB21L4, MARCO, MBOAT1, MDK, MFAP3L, MICAL2, MIEF2, MIMS2, MISP, MMP12, MMP15, MOXD1, MPPE1, MROH6, MSLN, MT-ATP6, MT-CO2, MT-CO3, MT-CYB, MT-ND1, MTHFS, MUC1, MUC20, MUC21, MVK, MXD4, MYEOV, MYH14, MYL6, N4BP3, NCOR2, NDRG3, NDUFB7, NIBAN2, NIPSNAP1, NKAIN4, NMU, NOXA1, NPIPB3, NR1D1, NR2F6, NUAK2, NUDT18, NUP210, NUPR1, OGDHL, OLFML2A, OTOP2, PADI1, PAPLN, PARP10, PER3, PERP, PGGHG, PHYHD1, PILRA, PILRB, PIM2, PINK1, PLA2G15, PLA2G2A, PLAAT2, PLAAT4, PLLP, POLR2J2, POLR2J3, PPP1R1B, PRDX5, PRKAB1, PRR15L, PRSS8, PSAP, PSCA, PSMB10, PSME1, PTGES, PWWP2B, QDPR, RAB17, RAC2, RAD9A, RASA4B, RASGRF1, RASSF7, REEP6, RGS19, RILP, RNASE1, RNF141, RNF181, RNPEPL1, ROGDI, RPL27A, RPN2, RPS18, RPS19BP1, RTN3, RXRA, S100A13, S100A6, S100A9, SACK1E, SCAMP2, SCAMP5, SCD5, SCGB2A1, SDHAF1, SEL1L3, SERINC2, SERPINF2, SFRP2, SGSM3, SH2D4A, SHMT1, SLAMF7, SLC12A8, SLC16A12, SLC1A5, SLC25A23, SLC35C1, SLC44A2, SLC46A1, SLC47A2, SLC52A3, SLC9A1, SLC9A3, SMOC2, SNCG, SNN, SNX8, SPINT2, SPIRE2, SSNA1, ST3GAL4, ST6GALNAC6, SYNE4, SYT17, TACC2, TATDN2, TBC1D2, TBC1D9, TCEA3, TCIRG1, TCN1, TECR, TEF, TENT5B, THBD, THEM6, THOC6, TINCR, TLL2, TMC4, TMCO4, TMEM125, TMEM129, TMEM238, TNFSF13, TNS3, TNXB, TOB2, TOR3A, TOR4A, TPSB2, TRAF4, TRAFD1, TRAPPC5, TSPAN12, TSPAN15, TSPO, TSR3, TST, TTLL12, U2AF1L4, UBN1, UNC93A, UNC93B1, UPK3BL1, USH1G, VAT1, VGLL1, VIT, VPS9D1, WBP2, WDR6, WDR83OS, WHRN, WLS, WNT7A, XYLT2, ZNF211, ZNF385A, ZNF77

Column: pone.0133173.s001.xlsx-S1_Dataset_B-Feature_ID_2
Genes (118): AGT, AKR1A1, APRT, ARPC3, ATP5F1E, ATP5ME, ATP5MF, ATP5PD, ATP5PF, BGN, BRK1, C14orf119, C2orf76, CASP14, CHCHD2, CHURC1, CLCA2, COL1A2, COMMD6, COX5B, COX7A2, COX7B, COX8A, COXFA4, CREG1, CTSK, DARS2, DEFB4B, DTD2, ELOVL1, FABP4, FAM162A, FASN, FBLN1, FH, FKBP3, GABARAP, GAS1, GPI, GTF3A, HACD3, HAUS1, HIGD2A, HPF1, HSBP1, HSD17B4, IGLL5, ISLR, ITGB6, JCHAIN, KCNS3, LDHA, LSM10, MAGOHB, MDH1, MIPEP, MMAB, MORC4, MRPL24, MRPL34, MTCH2, MXRA8, NAE1, NAGLU, NDUFA2, NDUFAF2, NDUFB1, NDUFB3, NDUFB6, NPC2, NSMCE1, NUDT5, PAICS, PAM16, PCBD1, PHB2, PLPBP, POP7, POSTN, PPIA, PPIC, PPIL1, PSENEN, PSMB3, PSMB5, PSMG1, PXMP4, PYCARD, REEP5, RPL23A, RPL36, RPL38, RWDD2B, SERTAD4, SF3B5, SFRP2, SIGMAR1, SLC25A20, SLC35B2, SNRPC, SPCS1, SRP14, SRP9, TMEM147, TMEM14A, TRIM2, TRIM21, TSPO, TXN, TXN2, UBA52, UBE2T, UBLCP1, UQCR10, UQCRQ, UXT, VWA1, ZC3H8
